Paper: PMC11231259
Source: Rummagene, which extracts columns of genes from supplementary tables. Genes are given as human symbols even where the study used another organism, and not in the table's order.

Column: 41598_2024_52119_MOESM1_ESM.pdf-10-Unnamed_1
Genes (5): QTMAN KCNK2 FLRT2 TRPM2 LINGO2

Column: 41598_2024_52119_MOESM1_ESM.pdf-16-eGenes
Genes (6): CFAP410 KCNK2 RASGEF1B GLI3 LDAH TRPM2

Column: 41598_2024_52119_MOESM1_ESM.pdf-18-eGenes
Genes (6): LRRC3 CFAP410 PFKL TRPM2 MTX3 IVNS1ABP

Column: 41598_2024_52119_MOESM1_ESM.pdf-19-eGenes
Genes (9): ITIH2 MUC15 KCNK2 LY86 GAR1 QRFPR L3MBTL4 ANO3 RLN2
